Paper: PMC5713285
Gene lists read by software from the paper's tables and supplementary files (Rummagene). Names were converted to human gene symbols, whatever the organism studied; row order is not kept.

Column: ijms-18-02316.nxml--HRM
Caption: on the primers used, for 30 s (the list of all used primers in **Table 2**)  Primers used for High Resolution Melting methods, scanning and genotyping, and corresponding primers for direct sequencing. Amplicon size includes primers. Due to genotyping failure of the single nucleotide polymorphisms in samples derived from Formalin-Fixed, Paraffin-Embedded tissue samples (description in the main text), primers for direct sequencing have not been designed. (new)—redesigned primer pair (description in the main text)GeneABCC1ABCG2RORCERG11TMEM18FTOXRCC3BRCA1TGFB2ABCB1
Genes (9): ABCB1, ABCC1, ABCG2, BRCA1, FTO, RORC, TGFB2, TMEM18, XRCC3
